Gene lists read by software from the paper's tables and supplementary files (Rummagene). Names were converted to human gene symbols, whatever the organism studied; row order is not kept.

Genes (6): ADAMTS6 CCNT2 CD200 CDH19 FGFR1OP2 PTGER3
Column: 13046_2020_1568_MOESM5_ESM.docx-0-Gene_Symbol
Caption: act as paracrine signals from LX2 cells to HCC cells were identified (Additional file **5**)  Additional file 5: Table S2. A total of 31 differentially expressed genes were identified in NE-treated versus vehicle-treated LX-2 cells

Paper: PMC7158101
